Paper: PMC4783900
Gene lists read by software from the paper's tables and supplementary files (Rummagene). Names were converted to human gene symbols, whatever the organism studied; row order is not kept.

Column: ijms-17-00166.nxml--AQP
Caption: and AQP7 mRNAs, but not the proteins, have been detected to submandibular glands [16]. **Table 1**  Expression and localization of AQPs in salivary glandsAQP1AQP3AQP4AQP5AQP6AQP7AQP8AQP9AQP11
Genes (9): AQP1, AQP11, AQP3, AQP4, AQP5, AQP6, AQP7, AQP8, AQP9
